Source: Rummagene, which extracts columns of genes from supplementary tables. Genes are given as human symbols even where the study used another organism, and not in the table's order.

Genes (1410): PI4KB, RNF34, HPCAL1, AKT1, MYOF, ZNF319, SYT6, PCSK6, MARK2, LHFPL2, CCDC57, TAX1BP3, BPTF, COL7A1, CARD8, SLC67A1, ZNF655, C8orf58, KIRREL1, DLG1, CEP170, SAR1A, PSPH, UBA1, ZNF688, SMARCB1, TRIM37, DGUOK, CHURC1, DDTL, DMTF1, RPS3, ZDHHC7, PPIL2, STX3, GJC1, MKLN1, ARHGAP23, ASPH, AKR1C2, NIPA2, IRF1, GALE, TRA2A, NKAIN3, ANAPC11, STAU2, INO80C, DMPK, PXYLP1, SCO2, ZNF559, PPP2R5D, VPS37A, UBE2K, PPM1N, BOD1, C5orf63, ANXA5, RAB29, WARS1, UBN1, PDCD5, SCML1, MSANTD3, PPOX, ADGRB2, MFSD11, DESI2, RHOC, IQSEC2, TIMM17B, NT5C3A, CDC14B, SLC39A6, NDUFA12, NAXD, TCEAL8, CCNDBP1, CHLSN, EIF4E2, NHSL3, MAP4K4, MTCH1, SF1, ATG9A, PTGR2, ENOSF1, EVC2, TTYH3, SLC24A1, CALM1, LAMTOR4, ZCCHC17, SLC52A2, DEK, YJEFN3, UBE2I, PKM, STK16, PEA15, OSBPL9, DHRS13, POC1A, PRR14, ZNF92, REPIN1, RAET1L, WDR17, C17orf58, ADGRE5, BCAS3, DDIAS, THOC5, PAIP1, MON1A, ATP6V1E2, ULK3, JKAMP, CNOT8, CSF2RA, COMMD9, TRAPPC5, ABCC3, ANKRD42, TPGS2, CTBP2, COASY, CASP6, NFIB, ENTREP3, PCDHGC3, IL11RA, COQ3, AURKB, HP1BP3, COMT, METTL25B, DEDD2, CINP, CDCA3, COPS7A, TMEM107, RPL36A-HNRNPH2, ACBD5, MAN2A2, EVA1A, FBXL4, LLGL1, MIDN, SPNS1, COMMD4, PHLDB2, METTL23, LRRC45, RIN1, AFG2B, MICOS13, FBXL6, PFAS, SMARCC2, SIRT6, WASHC2C, GSN, PIGF, FNIP2, TMUB2, TPD52L2, YDJC, ZNF302, YPEL5, GABRD, ZSWIM8, KANK1, MANBAL, ZFYVE19, ECHDC2, ZNF532, AK6, CHST3, ST7L, CLN3, TMEM79, MINPP1, ARMC9, FKBP7, NFE2L1, FAM222B, CASP9, SUPT7L, ORMDL1, LRRC75B, TCERG1, DMKN, GALT, ATP6V0D1, HOXA3, FBXL19, TRIP12, METTL13, HNRNPR, UBE2H, BCOR, UGP2, VAPA, UBE2D3, ADCY9, IRF7, FAM13A, TMPO, MITF, GIT1, SAP130, LRWD1, GTF3C5, RBM12B, SEPTIN9, IQSEC1, RBM47, ALKBH2, UBE2G2, UAP1L1, HSCB, TACC2, ELK1, RPS15, CAPN10, ATRN, CCDC106, FBRS, MYO7A, TEX9, PFKL, USP53, DST, PABPC4, CBARP, DMXL2, SMS, ZSWIM9, SAT1, FNBP4, LGALS8, MRPL55, SHARPIN, FAM111A, LUC7L, ERICH1, TCF20, PPP1CA, IQGAP3, MIMS1, THRA, ALDOA, TROAP, NDRG4, SH2D5, ELP1, PTK2, DNAJC4, DTX2, ZNF189, CASTOR1, FANCA, DDIT3, BET1L, MIB2, SEPTIN4, DDB2, CPT1A, ARHGEF1, PRKAR1A, POLR3H, DGKZ, HTATIP2, OBSL1, CFL2, BAG6, NARF, SETX, OSBPL6, ZCCHC8, NAPRT, DTX3, HMGA2, MYL6B, ATXN7L2, PRH1, ZFYVE27, EGFL7, NSMF, ETV4, ZNF300, ELOC, BMI1, MGST1, ENSA, ZNF211, HDGF, NCOR2, FAM156A, SLC35F3, ZNF530, SLC25A39, RBM39, ISOC2, PYROXD1, NEIL2, ROGDI, SCMH1, LRRC8D, ANKRD28, SNU13, ABCB6, EML3, GMPPA, MTMR2, KCTD21, CPEB1, SIRAL1, KITLG, ARPC4-TTLL3, TCIRG1, CENPO, MAPKAP1, SH2B1, DGLUCY, TRMO, TMEM143, ZFTRAF1, FBXW11, MFF, PARPBP, RBCK1, MFGE8, ABCA7, CYFIP2, WDR74, TRPM2, PDE6D, PARL, TSLIG3C, NDUFV3, TRIOBP, ZNF7, NUSAP1, TMEM91, NADK, UTP4, POM121C, ABHD11, GLS, APLP2, THYN1, STAG1, CAP2, CTSL, PYCR1, DNAJA3, PUSL1, CEP57, RNF121, HMG20B, REEP4, VARS2, SEC16A, MTCP1, CD24, ZNRD2, RGL2, PNPLA8, IFI16, TTC39C, NPIPB6, NPAS1, PDLIM2, COQ5, SUN1, TUBGCP5, BCS1L, ARFRP1, FAM204A, HPS1, PPARD, SCRIB, MID1, DUS3L, LAD1, PRRC2B, RSPH14, DMAP1, TBCA, CTNND1, CAMK1D, TUBB3, PTBP3, OCIAD2, DAG1, TFDP1, ARAP1, ELOVL1, TMEM237, PPFIBP1, TIMM50, NBPF19, MTA1, CD63, MYEOV, PTK6, NME2, TREX2, ARHGEF9, GABPA, RUNX1, SHC1, ABCC1, TNNT1, NABP1, GDAP1, TRIM32, ATG4D, AGAP3, CANT1, SRSF10, AGPAT1, MCRS1, FAM107B, INO80E, HSD11B1L, RNF7, TOMM6, ARL2BP, PGS1, GULP1, MLH3, LAMA5, MPDU1, ANKDD1A, B4GALNT1, LYRM2, CC2D1B, SPOUT1, SMURF2, ARHGAP12, B4GALT2, CD46, FBXO44, IBTK, PDXDC1, SCYL1, NBPF9, CIRBP, MAGOHB, KMT5B, ESPL1, EFHD2, EPB41L1, RHBDD2, FSTL3, JMJD8, KSR1, TAF1C, STK25, KRAS, TRAPPC2, FLVCR1, NDUFC1, RELL2, SARAF, MAPK12, CSNK1A1, AMH, RWDD2A, CCDC92, PKD1, CCND3, GRAMD1A, KYNU, CASP8, DERL2, GSTO1, IL32, NCOA7, PDPR, RPL17, KCNH1, MYL6, DHX33, RPL21, TCEA1, FAM89B, ZNF664, FBXL12, MED22, CPSF7, ITSN2, HNRNPC, P4HA2, RNF40, MACF1, STAT3, PIGT, CHD3, ALMS1, DDX42, RPS15A, KMT2B, ZMAT3, ADAM15, ST6GALNAC6, KLHDC4, CALCOCO2, RPL13A, EPS8L2, CCDC66, ATXN2, IRF3, HNRNPF, CENPM, PFN4, MINK1, LCOR, EIF3E, TRAK1, C2orf81, CIAO2A, GGT1, ZFAND2B, VPS9D1, MYLK, CKLF, PLD3, MAP7, BRD1, PSME3IP1, PMS1, CENPS-CORT, NBPF14, TSPAN17, MRPL3, DOK1, CCN5, BIRC5, PLEKHA6, ARFIP1, TMEM230, LTBP4, SGSH, TIRAP, TGFB2, NCEH1, LIMS1, YWHAB, BCAR1, POMGNT1, AP5Z1, CDKL3, C6orf136, ANKS6, ERF, SGSM2, ASAP1, ADCY7, GPATCH2L, EEF1D, ACOT2, CERS4, EIF3K, GEMIN7, BCL2L12, TCTN3, KATNAL1, TAMM41, DMAC2, DGCR6L, SPTLC1, THADA, RDM1, RTN4, HSF1, TNRC6A, MRPL43, C17orf67, NFU1, TINF2, ALOXE3, HIRIP3, PTPA, IST1, RBPMS, TPM2, KRT80, THUMPD2, APBB2, BAIAP2, MBD1, BSCL2, CD58, DROSHA, ACACA, SORBS3, PDCD6, ZC3H4, BTBD7, APP, PIGU, CD44, PCDHGB5, MGAT1, IKBIP, USF2, TMEM134, DNM1, CREM, SPPL2A, MORF4L2, UPF3A, BIN1, HACL2, SSH2, PTPN20, TUBGCP6, PRDM5, TOP1MT, TRIM65, RERE, TNFRSF12A, MCOLN1, PQBP1, DPH2, TRAPPC2L, SRRM2, CPNE7, RBM42, RNPEPL1, SHOX2, TGFBR1, OGG1, LRIF1, CYRIB, ZNF232, MRE11, ZER1, ABI1, GUSB, SPHK1, CCDC125, POLD4, VCF2, ORMDL2, PPHLN1, TMEM129, SLC2A6, UNK, NF2, SPTAN1, OSGEPL1, ANKHD1, TGIF2, AKT1S1, BDKRB2, UNKL, B3GALNT2, PLA2G6, DXO, TXNL4A, MYO5A, GPR137, EID1, SERF1A, FAM3A, SCAMP3, IQCB1, AMN1, BRSK1, ATOX1, SMAD3, RITA1, CCNB1IP1, THOC7, ATXN2L, GPX4, SNAP47, HDAC4, CRADD, JADE2, PDE8A, FAM120AOS, NDUFS1, GABARAP, TSPAN14, USP21, PPCS, PLOD3, FHL2, PCBP4, ATP2C1, ZNF263, FKBP10, ELAC1, VPS52, MDK, CCT7, LRRFIP1, WIZ, MPZL1, SNX5, LRRC23, GIPC1, GTF2A2, CPT1B, BACC1, MDM4, NME1-NME2, ENOX2, TMEM106C, SSR4, TREX1, SMTN, KLC1, XRCC3, ANKRD13D, PILRB, PPP6R2, OSMR, CORO6, NBPF15, MIX23, PHB2, TMEM42, CAPG, ARL1, RUSC1, BTN2A1, ZNG1F, TRIO, OSBP2, MAGED1, SLC16A4, RASSF6, EIF4G1, TARBP2, PCID2, RNH1, KIAA1671, HIP1R, NBPF20, PFKFB4, SLC66A2, ATG4B, LMO7, SRSF5, JDP2, GSE1, TEDC1, PAK4, NEK6, NBPF26, SMARCA4, HOMEZ, WASHC5, STIL, EIF4B, NUDT17, OFD1, PLXNB2, PCYT2, AGTRAP, XPO6, PLEC, LMO1, CYBC1, DDX6, PHF21A, MIEF1, AP1G2, E4F1, TXNRD2, LMNA, FLII, BORA, PIMREG, C1QTNF1, FBXL18, CHEK1, LARP6, HSD3B7, SCAP, BUB3, CACNA1H, KATNAL2, KDM6B, MR1, RPL22L1, B4GALT3, VPS50, GPAA1, HDAC7, BEAN1, PLA2G4C, GOLGA4, PHACTR4, RALGDS, SPRED2, SLC35H1, SLC2A4RG, PIEZO1, PPP2R5C, FKBP11, ABHD14A-ACY1, RBSN, ENTPD6, MED15, HIBCH, ADAMTS10, YWHAZ, TRAF2, BPGM, PKP4, SAT2, STRADA, HPS4, NOP16, C19orf25, MAPK3, PPP1R7, RCC1, FBXO38, AP2S1, FCSK, RPS6KC1, ZNF383, TRIT1, NRP1, ZNF333, FBF1, SLC41A3, CDKN3, NDRG1, ELOF1, SYNGAP1, SLC2A8, TEDC2, MYO1B, ADCK1, ZNG1B, IKZF5, RAPH1, CAP1, TEPSIN, TGIF1, HNRNPU, POLR2H, NDUFB10, PTGR1, RNF182, TMEM205, FLNC, MRRF, CUEDC1, SLFN5, AKR1A1, TRNT1, ZC3H14, MLPH, DPF1, ZSCAN32, COL4A6, AGPAT2, KATNB1, ARRB2, PHF1, CDC25B, ATP13A2, LTAP1, CDPF1, WDR20, MYO9A, ZNF438, CAST, SS18L2, MDC1, TBC1D9B, WDR90, TMEM63B, PNPLA6, PHC2, ZNF576, GTPBP8, MAFG, STARD3, PARP11, C5orf22, NPRL3, AP2B1, PRXL2B, PXN, KRABD4, CREBZF, ZWILCH, PARP9, PEX13, GUK1, OTUD5, AKR1B15, TEP1, MKRN2, UGGT2, PHPT1, HAS3, NRF1, NPLOC4, COL16A1, WDR62, SIGIRR, C22orf39, USB1, ARL13B, RMI2, LSM14B, DMTN, CAPRIN2, CDH24, CCL20, TCF7L2, SLC30A3, CSNK1E, CLIP2, STXBP2, PSMD10, RPL32, ZNF226, NAA38, TATDN1, PGAP2, TYMP, CALB2, ITPK1, ZNG1E, CD59, PRMT1, TOP3B, LZTR1, NECTIN2, FBXO5, PHKA1, INTS9, DHRS4L2, CWC15, PEAR1, C1orf122, HDDC3, SH2D3A, MTIF3, S100A4, PTPN3, CCAR1, FOSL1, WDR45, GLMP, SUPT20H, UBE2C, HSD17B14, ARSL, AFMID, FDPS, GANAB, TMEM179B, CNDP2, LPAR1, HCFC1R1, ATP5MK, PNISR, RNF213, METTL27, PIGO, C3orf18, PSMG1, NDOR1, NCK1, FAAP20, NPM1, CBY1, TTC21B, TMEM14C, ENO3, UBXN1, CLTCL1, RNF167, PLCD3, UXS1, SPATA20, TTC3, ELAVL1, CYB561A3, ZNF692, GGCT, EME1, HNRNPH1, TOM1L2, R3HDM2, PUS10, POC1B, VSIG1, BCCIP, KANK2, RHPN1, SLX1B, OPN3, SZT2, ACY1, HLA-C, TAGLN2, OCIAD1, DDX11, PLEKHG5, CAV1, KIF16B, ZNF395, KCNAB2, WDR76, NICN1, SLC35G1, PYCARD, GNPDA1, MPV17, MEN1, EXOC3L4, ZNF79, FAM86B2, TMEM94, POLL, MRS2, DLK2, DHRS4, NBPF10, TCF19, MAX, TMEM141, WAPL, ZNF446, KLHL28, TMEM259, REXO4, TLCD1, KCTD1, CRYZ, TBX18, TMEM92, TMEM164, THAP3, EPB41, KIF7, POLR1A, RFX5, ACOT8, MARF1, MAP7D1, WRAP73, POLR1C, RPAIN, SMG6, RABGEF1, REX1BD, IMMP1L, RNF44, MEGF8, CDC25A, SMPD4, ZNF81, GEMIN2, LPXN, PRORP, SNX19, MIF4GD, PPP6R3, HGSNAT, TSC2, HNRNPA2B1, PPP1R12A, OCRL, ZBTB38, ITGB1BP1, DDX31, SPOP, UBB, ALG3, SLC25A25, ZGPAT, SYNGR2, NSD2, APTX, RFC2, NGLY1, PCED1A, SEPHS1, DOLPP1, PROCR, DAGLB, SRCAP, PEX16, LENG8, LPCAT4, SEMA3F, GLP2R, GNPDA2, KIF23, HCFC1, MECR, AAGAB, HSF4, ADAR, CDK10, DAGLA, ERCC1, RPUSD1, TMBIM1, BACH1, KIFC3, IDH3B, PPIA, API5, TCEAL9, RIMKLB, ACER3, NEURL3, MAP3K6, DAZAP1, ANAPC16, CBX7, POLR1H, NQO2, ATL2, PITPNM2, KCNMA1, SFXN4, MCRIP1, YTHDF3, PPP1R35, NRP2, SCAMP4, LCLAT1, ZFAND5, CNTNAP1, RNF216, LLGL2, COPZ1, PREPL, FNDC3B, DGKA, PISD, DPP8, SAMD11, HACD4, MTMR11, SMC2, TPRA1, CDH4, NTAN1, EYA4, CSF3, RPE, TLE3, ANKFY1, EIPR1, ZRANB3, NAP1L4, ACADVL, CLBA1, PGPEP1, MTX1, GFUS, SCAMP1, D2HGDH, PMM1, ELOVL5, ADAMTS16, ENAH, PXK, SUPT5H, SYNGR1, MIOS, THAP9, DDR1, TEAD2, ARFIP2, R3HDM1, NABP2, TIMMDC1, AK2, B4GALNT2, PAXX, TBCEL, RPS24, WDPCP, HMG20A, SUN2, ADAT3, LRRC14, RILP, KIRREL2, ENKD1, CAMK2D, TBC1D1, NET1, CFLAR, SQOR, NLRC5, HEXIM2, ANKRD10, AK1, ELOVL6, RPL31, PRR7, BRSK2, ZNF273, C6orf52, CENPT, NXT2, EEF1AKMT3, COA1, MICALL2, SEPTIN11, BBS4, SKA2, STX16, CYP2R1, RBM38, RAD51B, TMEM126B, PRRC2C, METTL26, COX4I1, PABIR2, CELSR1, IP6K2, NAV1, ACP1, CHFR, C1D, MAPK7, UBE3B, HSPG2, NT5C2, AAR2, SERPINB6, PDSS2, TRAF7, RNF123, TSKU, FRMD4A, DRC10, BEX3, TMC6, VPS16, TMED3, ARHGEF2, USP39, TENT2, ALKBH6, NPIPA5, IGDCC4, ZBED1, MFSD12, ROBO3, BMAL1, UFD1, LYPLA1, SLC39A9, C9orf85, MRPS18C, HYAL3, GRB10, ATG13, SLX1A, SNUPN, DZIP1, BID, C21orf58, SUPT4H1, ALS2CL, ANKMY1, LZTS2, EML2, ZNF384, MCFD2, EXOSC1, DBP, SMOX, S1PR3, CYLD, PAM16, MRPL52, CHURC1-FNTB, MIPOL1, NKIRAS1, HERC4, SMUG1, ZNFX1, NASP, TSPAN4, GSTO2, PLEKHG4, PHETA1, MCRIP2, CARM1, ANXA2, CCDC120, HUWE1, COQ8B, SLC22A4, ALDH3A1, NEURL4, AMMECR1L, ANXA8, BAX, SMIM29, METAP2, RIOX2, BRCA1, HAGH, HDHD3, RAP1A, PDZD11, SIPA1, MSANTD3-TMEFF1, GALK2, CIAPIN1, UBXN6, CSGALNACT1, E2F6, RNPS1, TCF25, ZNF41, HAVCR1, LONRF3, TMEM218, ECPAS, NONO, NKIRAS2, TRIP6, RGS19, ASCC2, PDCD2, PLCB4, SERF1B, MROH1, NUBP2, PDLIM7, GFPT2, INPP1, CAMTA2, MYG1, RBMS2, ARL14EP, ZFP14, TP53I11, TXNRD1, IRF5, GRHPR, PIGBOS1, PIGW, HMOX2, CDK5, ACAD10, FASTK, NBAS, DECR2, RAB34, ATAT1, STYXL1, NOL4L, LRRC20, LETMD1, DHX30, ARHGEF11, KRIT1, DDX39B, GPCPD1, ING5, TCAP, MST1R, ACAP3, ARMC10, ZSCAN25, CD151, ZNF33A, TCEAL1, TNK2, DCAF6, SLC4A3, PHC3, STIM2, GSTP1, SSBP1, TNFRSF10C, KLF7, SPG21, RBM45, LZTFL1, TFR2, SMIM26, LZTS3, MICA, STK11IP, POLM, MIEF2, CHID1, ZNF331, ADARB1
Column: 12865_2021_464_MOESM8_ESM.xlsx-regulated_AS_events-NIR-Unnamed_50
Caption: A total of **8**  Additional file 8. List of RASEs

Genes (245): SPRYD7, C8orf58, PPP1R16A, CHST14, ASNSD1, HSD11B1L, FOCAD, SCYL1, ZNF708, SAFB2, MAP4K2, MVD, PCNT, EIF4G1, ZNF324B, IRF7, BCKDK, CDK10, MIEF1, CHST1, OTUD5, BAX, ITFG1, SRR, SYCE1L, NREP, SPNS1, PIM3, AP4M1, NRBP2, NEK8, ICAM4, ZNF266, MRPL4, MED25, JMJD4, THOC6, SRRT, CES3, AMACR, TMEM201, MCRIP2, SEC31B, CIMAP1B, SMPD2, SLC11A2, HRAS, OGT, SYNPO, MCRIP1, SPRTN, EZH1, RAB6B, HINT2, YIF1A, ENC1, PIGQ, SLC75A1, NSMF, TP53I13, JUP, ANKRD13B, DUSP22, INCA1, NPIPB5, HLTF, SORBS3, NBEAL2, NRBF2, CD79A, DMAC2L, DACT3, NDUFA10, ETV1, DGKZ, ARL4C, DNPH1, PPP1CA, EXOC3L1, FKBP10, MYEOV, CLIC1, CEP83, FKRP, ZFTRAF1, MEF2B, HNRNPM, VASH2, XBP1, FBXL6, NUDT8, TMEM39B, GRSF1, DALRD3, SYTL1, SHARPIN, VPS13A, CDIP1, OPLAH, RELA, LPCAT4, PRPH, QKI, TMBIM4, ZNRD2, TRO, UQCC4, PNN, ZBTB44, PLEKHG4, PTPMT1, FOXJ3, SNAPC3, DNAH10, BCAM, WDR97, MRPL28, ADRA2C, PTPN18, LETM2, SPATA20, NOP14, NDOR1, CLIP3, GLG1, GPR153, MYO15B, B2M, FRMD5, RNF123, SALL2, CCDC107, ABCC2, PROSER3, SHROOM1, IFRD2, BRIP1, METRN, MSH5, PTPRD, GET3, NR1H3, FAM78B, ARPP19, MOGS, SELENOS, PAFAH1B3, SYNCRIP, RAB41, BCAN, IFFO1, ICAM5, MUS81, ZNF302, ZNF280B, RBM25, SLC38A7, RITA1, DENR, RALGAPA1, ALDH3A2, MFF, NUDT22, MAF1, TRIOBP, AP4B1, DMKN, U2AF1, CCDC78, TOR2A, ZNF276, CDHR3, NAGPA, SLMAP, TAOK2, ZNF880, FCHSD2, HELZ2, ASXL1, AK2, TFR2, DCAF11, ZNF585B, POMGNT1, SPAG4, KLHL26, TINF2, SGO1, ATP5F1D, PCNX3, GRIN2C, STARD10, CACTIN, CCDC47, EIF1, MRS2, ZNF461, RCCD1, PDLIM2, ARHGEF37, TRIM59, ZDHHC8, MAP3K12, NAT9, VEGFB, FLNA, KIF20A, BTNL9, GLRX3, ENOPH1, FNBP1L, SGSM3, PNPLA2, DBI, MXD3, PTGES3L-AARSD1, NDUFB10, ANKRD11, IL7R, TEX22, IFT88, ZNF513, LGSN, C1QL3, PCGF3, PCYOX1, COMMD4, NDUFS7, BET1L, PPM1M, KDM5D, SPACA9, SIPA1, RND3, ACADVL, ISL2, FLT4, CHKB, UAP1L1, SPAG7, TMEM129, ABCB6, KHDC1, NPIPA5, LENG8
Column: 12865_2021_464_MOESM8_ESM.xlsx-regulated_AS_events-IR-Unnamed_36
Caption: A total of **8**  Additional file 8. List of RASEs

Genes (515): AGAP4, MX1, ACY1, SEPTIN1, TRIM14, IFI6, IFITM2, PARP14, PNPT1, SCG2, ISG15, RUFY4, CLEC4A, CNKSR1, UCN2, ALB, HLA-DOB, GRIK5, PALM3, MYH3, ADCY10, STEAP1B, ANKRD31, HLA-B, ARID5B, GBP1, UBE2L6, XAF1, PTPRR, SAMD9L, MYO18A, STAT1, H2AC11, ASGR1, TENT5A, ELFN1, GBP3, RICTOR, KATNB1, HLA-F, HS3ST3A1, BRME1, IFNL4, NPIPB6, NT5C3A, IFITM1, GADD45A, IL7, IL36B, H2AC19, IFNB1, AKAP3, CXCL11, TLR9, DLX2, ARL14, TJP3, RASGEF1B, EPHA4, HS3ST3B1, PDCD1LG2, OASL, PCDHA2, ASIC1, IVL, SOCS1, FOSB, PHF11, FST, FLI1, GSTM2, ABL2, RASGRP3, SAMHD1, H2BC26, RSAD2, CR1L, LGALS3BP, MAP2, ZNF79, NPIPB9, GFAP, DIRAS2, SP140, GBP4, RGL3, IDO1, HBG2, CTSO, CD68, ATG16L2, PHF24, PSMB9, C1R, S1PR3, NRGN, SLC4A5, SEC16B, RND3, NPIPB3, CLSTN3, GLYCTK, RAET1L, LTB, NLRC5, NR4A3, EPPK1, KCNQ3, SOX30, SLC7A9, PCDHGA5, IFIT1, PPOX, SPHK1, TNFAIP6, DPYSL5, CD14, EBF1, LGALS9, ADAMTS6, SSTR2, ROGDI, L3MBTL1, BHLHE41, SCAND3, RAB37, KY, MUC5AC, EPHX4, HAGHL, CSAG3, ZBTB21, DMBT1, AGAP5, IFIT3, DDO, C5AR2, DRP2, MX2, IL6, EGR1, APOL3, GAGE1, HCAR3, TNFSF10, PRR5-ARHGAP8, EPSTI1, SLC8A2, EGR2, B2M, TAC3, EIF2AK2, PATL2, XDH, ADAMTS1, KCNE4, OAS1, ACKR3, CYP1A1, CSPG5, IL10RA, SECTM1, MAPK8IP3, LARGE2, SERPINA6, GCNT4, MYOM1, IFI44, NBPF4, CD177, CCL3, TMEM47, TRIM22, FAR2, ETV7, MXRA8, PDGFRB, ACKR4, OVGP1, HELZ2, LRRC70, TXNIP, EFHC2, C1S, EXOC3L4, PRDX2, VILL, PKD1L1, LRRC32, ZNF596, DRC1, MT-CO3, ISG20, RPRML, MCF2L, DMRTA2, ODAPH, SKOR1, HERC5, ZC3H11D, CAMKV, IFNL1, IL1B, IFNL3, SCRN2, OLAH, CCDC146, ANKRD1, MDM2, NBPF12, RIGI, CASP1, RAB26, DTX3L, TM4SF4, QPRT, PADI2, PNN, C11orf96, GH1, PINLYP, OAS3, NMU, REC8, CLDN6, PPM1K, IFI16, VWCE, DOK7, CCL3L3, GBP5, RIPPLY3, NLGN3, PRR29, EGR4, CD22, CH25H, DRD4, PARP12, APOL6, PIWIL2, GAMT, SERPING1, PFKFB4, SLC37A2, SLAMF7, OAS2, HPX, CATSPER3, UNC13D, SAXO4, DHX58, DDX60, ATP4A, HSH2D, LRRC75A, CD74, POPDC2, CYP2J2, NR3C2, ACTN2, H3C13, PML, SLCO5A1, IFIH1, SP110, ZNF443, CDKN1C, ECM2, IFNL2, NUTM2A, TGM1, IL1A, CSF3, TNXB, DTNA, PRR36, KLHDC7B, NBPF14, ABI3BP, CFH, PPM1J, CEMIP, SERPINF1, ABHD14A-ACY1, HMOX1, CYRIA, KCNJ2, NEURL3, MAFB, NBPF19, DDX60L, IL24, DDR2, CORO1A, FGB, PLAAT4, PLSCR1, SERPINF2, ARRDC4, ARC, SERPINB2, TLR3, KLF4, SHH, INHBA, RFPL4A, CTSK, MEF2B, GIMAP2, PLPP4, MME, INSYN2B, LAMP3, MMP3, HLA-A, PI3, ADAM32, SP140L, CXCR4, NBPF20, PDZD7, TMCC3, CXCL10, WNK4, CADM3, TRANK1, KRT78, H1-2, PLAC9, TMCO6, KLHL31, TMPRSS3, SLC16A6, AFF3, PROX1, DNAH1, IFI27, TM4SF19, HCAR2, SOX7, HSD17B3, ERAP2, RNF223, IFI35, ZNF112, TRIM31, PARP9, THEMIS2, AVPR1A, APOL1, PIANP, USP18, SLC25A10, SNAI2, ZNF554, ANGPTL6, SLC37A4, STAT2, HSD17B8, MRAP2, DACT1, KCNQ4, H4C8, NPC1L1, CHRM1, LSMEM1, IFIT2, PAG1, RGMA, GREM1, AKR1D1, ABCA4, SLC33A2, LAMB4, FYB1, SPACDR, SCG5, HSD11B1, SCUBE2, C2CD4C, ADAMTSL4, SNAI3, SPDEF, PER1, CCR1, CPT1B, KIF12, SPNS2, TNFSF13B, CEL, RGS22, MAF, LYG1, CDHR3, HERC6, BOLA2B, TCAP, PPP1R15A, NKPD1, ZNF738, CKMT1A, OR7D2, PARP10, CREBRF, DCDC2C, SHFL, STMN3, PSG4, SLC1A3, CD163L1, ASB4, DNASE1L1, ACAN, PCSK1, ZNF471, AIF1L, GAL3ST2, CARD9, SP100, CEACAM1, VGF, HDAC9, UBA7, KLF15, UGT1A10, CCN4, CD37, C17orf107, NRTN, NPY1R, NR1D1, TMEM139, CCL17, CHST4, SAMD9, IFI44L, GATA6, SOX21, FRMPD4, BST2, EPHB3, SEMA3G, SLC15A3, FNDC11, RTP4, TBC1D3I, MAJIN, CYP1B1, DHRS2, MAPK13, GPR20, FBXW10, KCNMB4, LAP3, LRRC37B, DHRS9, CCL5, PYGM, PLEKHA4, FAM90A1, SMARCA4, SLIT2, CLDN14, FCGBP, CD274, IFITM3, NBPF10, CATIP, BATF2, IFITM10, NPIPA5, GEM, LDHD, HLA-C, ASIC4, HMG20B, RET, C19orf38, SCX, NOXRED1, HRK, CLSTN2, IRF7, LRIT3, RCSD1, MUC5B, NBPF11, TLL1, GPR50, ADH1C, GAD1, FXYD2, GATD3, FILIP1L, UPK3B, PNLIPRP3, ENG, MMP1, CRB3, CMPK2, PRODH2, THOC6, NTRK3, LRRC45, PNLDC1, ATF3, CAMK2B, C11orf86, PTPN6, CD163, INO80, LRRC10B, DDIT3, IFIT5
Column: 12865_2021_464_MOESM5_ESM.xlsx-Table_S4-Unnamed_12
Caption: genes and down-regulated genes. A standard of fold change (FC) ≥ 2 or ≤ 0.**5**  Additional file 5. Differential expression of genes between TFAM-OE and control

Genes (19): PPOX, GSTM2, CHST4, AVPR1A, THOC6, GLYCTK, SEPTIN1, LTB, QPRT, HSD17B8, PTPN6, SERPINF1, ATG16L2, FGB, CD14, NTRK3, KCNQ4, ASIC1, FXYD2
Column: 12865_2021_464_MOESM6_ESM.xlsx-Up_KEGG_pathway_iden-Unnamed_7
Caption: by GO, and 459 down-regulated and 120 up-regulated DEGs annotated by KEGG (Additional file **6**)  Additional file 6. List of GO terms and KEGG pathways enriched by DEGs

Genes (45): ELK1, TBX18, IRF3, HSF4, HSF1, TGIF2, XBP1, GABPA, FOXJ3, ZBED1, BACH1, ETV4, NFE2L1, DDIT3, NFIB, ZNF384, IRF5, BMAL1, ERF, RFX5, TFDP1, MAFG, STAT3, USF2, MAX, RELA, E2F6, TEAD2, IRF7, ZNF263, PPARD, TGIF1, ISL2, NRF1, TCF7L2, CREM, MITF, SHOX2, RUNX1, JDP2, IRF1, DBP, NR1H3, ETV1, FOSL1
Column: 12865_2021_464_MOESM10_ESM.xlsx-Table_S7A-AS_TF_motif-Table_S9_The_motif_analysis
Caption: factors (TFs) with known binding motifs, which resulted in 45 such TFs (Additional file **10**)  Additional file 10. The motif analysis

Genes (128): MSX1, GABPA, RFX4, IRF5, TEAD2, RFX2, ESRRB, NR2F2, TLX2, BSX, TBX1, NFYB, KLF16, TFDP1, IRF8, TBX5, NKX2-5, EGR3, RBPJ, GBX1, PDX1, SPIB, THAP11, STAT1, GBX2, ISL2, TEAD1, CUX1, ESRRA, IRF2, HOXA7, EGR1, TBR1, NKX2-3, ELF3, MSX2, TBX18, GATA2, THRB, IRF1, NR5A1, TBX15, GATA1, RHOXF1, EGR2, GATA4, NKX2-2, ELF1, TEAD3, PITX2, NR2C2, PRDM1, IRF9, MYB, EOMES, NFYA, EHF, ZNF740, ELF2, GSC, ETV2, BARX1, IRF4, GATA6, VENTX, E2F7, SREBF1, IRF6, GSX2, ZBTB7A, EN1, LHX2, SPI1, PPARD, OTX1, NR6A1, SIX2, RFX3, RAX2, EN2, NFYC, TBX4, HOXB2, NR2F1, DPRX, HNF4A, TEAD4, HOXB3, HESX1, NR4A1, ELF4, OTX2, TBX20, PITX1, MZF1, NKX2-8, SIX1, LBX2, ELF5, IRF7, TBX19, SREBF2, SHOX, RFX5, HOXB8, TBX2, TFAP2A, KLF15, VEZF1, MGA, IRF3, STAT3, GLIS2, EGR4, PITX3, CUX2, GSC2, CTCFL, E2F6, NR4A2, SP4, LHX1, MEF2C, GATA5, NFATC2, ETS2, KLF5, GATA3
Column: 12865_2021_464_MOESM10_ESM.xlsx-Table_S7B-up_enrich_motif2TF-Unnamed_2
Caption: factors (TFs) with known binding motifs, which resulted in 45 such TFs (Additional file **10**)  Additional file 10. The motif analysis

Genes (375): ETV2, BATF3, NR4A2, ZNF740, FOXC1, FOSL2, EVX2, TCF12, SOX13, FOXO3, TWIST1, EN2, THRB, HOXA13, SP4, OLIG3, ELF2, NR2F1, STAT3, ELK4, TBXT, NFYC, RAX, POU1F1, NR1I2, SRF, CEBPG, BCL6, PPARD, HEY2, NKX6-1, SCRT2, ISX, HOXD4, TBX18, CLOCK, ATOH1, FOXK2, DPRX, USF1, TBX20, FOXP1, REL, TCF4, ZBTB33, JDP2, HOXC8, MAFK, PHOX2B, NFATC2, CREB3L4, HES1, MEIS1, RAX2, HOXA10, FOXC2, ELF5, MNT, ETS2, GRHL2, HOXB8, NEUROD1, SNAI2, ELK1, HOXB7, HES2, NHLH1, ALX3, POU4F2, FOSL1, CDX1, NR2F2, SOX4, SPIB, MYC, MYOG, HNF4A, TFCP2, LHX9, GRHL1, LMX1A, BHLHE23, SP9, NFKB2, ATF2, DLX6, MITF, GLIS2, SPIC, EVX1, TFAP2A, KLF3, KLF5, NKX6-2, PITX1, JUN, MEIS2, TEAD2, BHLHE22, EBF1, HES5, FOXP3, BACH2, KLF14, VSX1, EGR1, NR5A1, MEF2B, FOXF2, ASCL1, JUND, HOXB4, NR1I3, FOXO4, ELF3, FOXN3, CDX4, BARX1, SOX10, NFATC3, TFE3, CEBPE, KLF11, SP3, IRF2, CEBPB, ETV3, NFATC4, SPI1, HOXB13, SOHLH2, E2F6, OTX1, GABPA, HOXB2, ETV4, TGIF2, GBX2, HIF1A, GSX2, ZBTB7A, PRRX2, LHX2, POU5F1B, MXI1, PITX3, TEAD3, MYOD1, CDX2, MEIS3, LHX6, SP8, ARGFX, HOXA5, GATA4, NFIB, TBX2, IRF3, SNAI3, SREBF2, NFKB1, TBX15, HOXB6, FOXA1, GSX1, ETS1, E2F3, HOXD13, FOXI1, HAND2, MIXL1, KLF15, SOX8, SHOX, BHLHE41, ISL2, KLF6, VENTX, MNX1, ETV1, ARNT2, ELF4, MAX, NFYA, MYF6, TGIF2LX, ATF3, IRF4, OLIG2, EGR4, TCF3, FOXA2, GSC2, NHLH2, MLX, FOXK1, MEF2D, TBX6, IRF5, FOXE1, POU6F2, FOXD1, GATA3, HNF1B, NEUROG2, MYCN, KLF2, NR2C1, ETV5, NFYB, FEV, MEOX1, NRF1, ESRRB, FIGLA, SIX2, EMX1, TFDP1, ELF1, MLXIPL, NKX2-5, NR6A1, MSC, OLIG1, ZBTB12, MEF2A, HOXB3, BHLHE40, FOXD2, RORA, PITX2, ZBTB14, OTX2, HOXA4, MSGN1, HOXD9, TBR1, FOXO6, EOMES, VDR, HESX1, PBX2, ESRRA, SOX2, NKX2-8, IRF1, VAX1, NR3C2, NKX6-3, EHF, IRF9, ETV6, PKNOX2, MYF5, FLI1, FOS, GATA6, FOXA3, NFE2, PDX1, BSX, SOX9, MSX2, KLF16, TBX3, EGR2, LBX1, SP2, THAP11, KLF4, PAX4, GBX1, TEAD4, RUNX2, NKX2-3, PRDM1, MGA, TEAD1, KLF9, NFIX, YY1, VAX2, HES7, GATA5, RHOXF1, MEF2C, HES6, HOXB5, MYB, ZEB1, IRF6, JUNB, KLF10, GATA1, TFAP4, SP1, POU6F1, STAT1, MSX1, ZBTB18, FOXB1, GATA2, DRGX, IRF8, LHX5, HOXC4, IRF7, TBX19, FOXG1, SOX15, ELK3, LHX1, PKNOX1, TBX1, DLX5, FERD3L, PBX1, HOXD3, ATF7, HOXA2, BATF, POU3F4, NKX2-2, VSX2, NFIA, NR4A1, BACH1, TGIF1, PROP1, EMX2, NFE2L1, TBX4, LMX1B, TFEC, NFIC, GSC, TBX21, FOXP2, IKZF1, HOXA1, TLX2, RELA, EN1, HNF1A, TCF21, TGIF2LY, PHOX2A, ERG, HOXA7, MEOX2, EGR3, SNAI1, NR2C2, VEZF1, SIX1, FOXL1, ESX1, E2F7, RBPJ, ZFP42, USF2, TBX5, KLF13, LBX2, POU2F2, TFEB, ERF, NOTO, ATOH7, PRRX1, MZF1, SCRT1, HEY1, BHLHA15, UNCX
Column: 12865_2021_464_MOESM10_ESM.xlsx-Table_S7C-down_enrich_motif2TF-Unnamed_2
Caption: factors (TFs) with known binding motifs, which resulted in 45 such TFs (Additional file **10**)  Additional file 10. The motif analysis

Paper: PMC8650232
